Paper: PMC12670472 (part 2 of 3)
Gene lists read by software from the paper's tables and supplementary files (Rummagene). Names were converted to human gene symbols, whatever the organism studied; row order is not kept.

Column: ANDR-14-210-s001.xlsx-Sheet1-IPA_Upstream_regulators_NonSem3_immune_cell_infiltrates_near_GCNIS_vs_GCNIS
Genes (2045): BATF2, RAC2, CASP6, CHD4, SMARCA2, CD160, CALCR, KITLG, HINFP, LRRFIP2, RELL1, MST1R, ZDHHC3, ITPR2, ILF3, MSI2, WIPF1, TRIM24, MITF, CD163, TBK1, PF4, PRKG2, FBLN2, ZIC2, PLAUR, CERK, ELOVL2, HIPK2, BEX2, MAPK14, ANO1, SP3, CDK8, FBXW7, PTGS2, SOCS1, GAPDH, FA2H, OXT, VAMP3, NUPR1, NR2F2, ZBTB5, ISLR, DMD, MYCN, RPTOR, ETS2, CDK9, PLAT, USP1, ZNF433, CD28, RANBP9, WNT16, CCKBR, SERPINA1, CCL5, ETV3, EIF4EBP1, S1PR3, RND3, CX3CL1, BBC3, RNF5, HEY2, C5, MAPKAP1, CLIC4, EXOSC3, USP29, RASSF3, TNC, ZG16B, IGFBP5, INHBA, PCSK9, CYLD, TFCP2L1, BTNL2, COL1A1, MYL11, IL27, NDUFA13, IGFBP4, SNX17, ZNF207, FDX1, MYOD1, DDX25, TXN, MSLN, PRKCA, GNB2, TGM2, PPP1R1B, CLDN9, PTK2, SETBP1, IRF6, FBF1, SIN3A, HEY1, OR10J5, ZBTB16, NAB2, MATK, MRTFB, PLN, ZNRF3, ABCC1, TGFBR2, S100A8, SALL4, LGALS1, TTL, RAE1, SIRT1, AKR1B10, CYGB, ABL2, ADARB2, CLEC1B, FTO, RNF31, FOXM1, RELB, VCAM1, CXXC4, PBRM1, ERG, SMYD1, STAG3, IFIH1, NR1H3, PDPK1, TNFRSF17, NUDT22, KLF8, F2RL1, SF3B1, CCND3, POLR3G, RBM5, DKK3, CAT, WWTR1, NR0B2, MAD2L1, HDAC7, IKZF3, ZMYND10, TFAP2C, MICU1, TESC, TAC1, CR1L, SNAI1, CYP2J2, IFNAR1, PRCP, RNF7, PGR, MAML1, AP3B1, ZBTB1, ZNF202, RC3H2, DACH1, FBXW8, IRF7, GLUL, NCOA2, HSF2, RND2, SETD2, MARCHF1, CD47, APBB1, TCF21, RRAS2, IL10, CDKN1A, ADRA1B, MIA, NFYA, OVOL2, CYSLTR1, RORC, BMP2, OBP2B, CR2, PPM1A, SCGB1A1, MRGPRX3, NCF1, TRIM28, RETN, MMP9, HDAC5, IL5, SH3BP2, KRAS, FSTL1, GCG, PAWR, NR3C2, AGER, NINJ1, BABAM2, GLB1, ING3, ACKR1, FUT7, AKT1, GPR151, MDM2, ZNF521, KDM6B, RC3H1, CDC42BPB, LONP1, EDNRA, MLX, TGFB2, MSC, PTPRCAP, CTSE, NKX2-1, SCAP, FGF13, ATF3, SOD2, LHCGR, GSTO1, USP7, TRIM58, THPO, HDAC9, NLGN1, FKBP1A, WT1, RNASE1, YTHDF1, MGP, NGFR, IFNA2, GUSB, CSF3R, MBD3, AR, GPR176, PNO1, YAP1, CD99, ADAP1, PLEKHH2, NGEF, ACSS2, CLCN5, RARB, CCR5, HOXA4, C3, NEDD9, HMG20A, H4C16, SERPINF1, MAGI1, HNRNPD, NXF1, PNN, ISG15, RCAN1, HSD17B3, TWIST1, TP63, CYP1A1, GCLM, LRIG2, PRR7, IL15, CARM1, NR1I2, CD38, MAP3K5, PECAM1, TRERF1, LMF1, TNFSF13B, FBN1, INSR, NDRG1, PELP1, ZC3H12A, RNF20, ERBB2, OGT, LACTB, B4GALNT1, FOXO1, TEAD2, INHBB, IRF9, ZNF382, PAK4, ID3, TSPO, NUMBL, TRIM29, NFKB1, RASSF5, NUCB2, ATM, UBE2O, SCUBE3, GMFB, SERPINB5, IL17B, IL36G, IGBP1, SGPL1, CHI3L1, TIA1, MAP2K5, RGCC, TNFAIP6, NR1I3, MORF4L1, PPY, NRG2, IFNB1, TUBG1, TRAP1, THBS4, EGFLAM, MUC1, ITGB3, ITGAL, ZBED6, GNA15, MVP, RXRA, C1QL1, DICER1, PSMC3IP, PLA2G4A, TIMP4, CYP1B1, RING1, PEAR1, YWHAB, GFRA1, RFC4, METAP2, LAMC1, ERBB3, ULK4, TAB1, SOS2, RIT1, ROCK2, TPH1, MAP3K3, DSG2, IL6ST, LIN28A, BMI1, SELP, SMARCB1, CD151, CDK5RAP2, FAM3B, CCN5, HPGD, GATA1, ZBTB8A, GH1, FREY1, MAP1LC3B, NCR3, TBXT, B4GALT7, FBXL14, HMOX1, EBF1, KCNN4, SIAH2, FOXF2, MUC4, AGR2, URM1, POSTN, HOXA7, GPER1, EFNA3, BCOR, TLR9, E2F4, NOTCH2, SIX1, NIPBL, STAT5B, SOX11, CNOT3, STAT6, MAVS, JAK2, TRIM31, EFEMP1, MRTFA, ARNT, ACE2, HTATIP2, ADIPOQ, AP2A1, CCN2, DKK4, MECOM, ANGPT2, XBP1, LIPA, SP1, CFD, NUMB, STARD5, ACOX1, EIF3M, DDB1, EIF2S2, MS4A1, RBP3, BACE1, SYVN1, CSF2RB, MEF2D, PTPRJ, XPO7, ZFPM1, CALHM1, MAPK8IP3, GLA, FOXC2, CREB3, UBE2I, STAT5A, FGF10, PML, CDK6, EIF3I, NPM1, RYBP, NOTCH1, TRB, WNT4, CNR1, GDNF, NEUROG1, PTX3, PAX3, SPOCK1, SUPT16H, ID2, HOXA5, MBTPS1, HOXB1, SNAP23, ACTN4, S100A7, NKX2-3, DOCK8, PSMB11, SOD1, PPARA, MANF, STAG2, NECAB3, BCL2L12, CCL20, MAGED1, LDB1, PRDM1, SPOP, NFKB2, MYB, LDB2, YY1, MPZ, PRKAR2B, LLGL2, BACE2, LGR4, RPL37, CCM2, NLRP10, RUNX1, TP53, CLCA2, MAPT, KIT, IRF2, LOXL1, PRKG1, MMP2, TET1, SFTPD, PIK3CG, IRF4, PRKCQ, LIF, DCX, EPGN, BRD2, PPARG, ST8SIA1, TPM3, EVL, ANG, MYOC, MED28, CHRM3, FCGR2B, CPSF3, TNFRSF14, ALKBH5, HNRNPA1, EIF4EBP2, SCN7A, ELF2, EPAS1, SIRPG, HOXC6, GADD45B, GFUS, GNB1L, BAHCC1, HEYL, EXT1, USP6, CUX1, ENTPD7, MMP12, ADGRF5, RARRES2, ARL3, TRPM4, MDK, STAT3, CDC73, NOP2, EGR1, DYNLL1, DACT1, IGF2BP1, ILK, E2F1, CD2, IL20, TREM2, LAPTM5, PRELID1, CEBPA, PTPN6, C1GALT1, HSPA9, BMP7, TSC2, CBX2, IRAK3, FOS, RET, STING1, POU2F2, ACSL1, AKT2, IFNAR2, G6PC3, MAPK7, AREG, CD226, PTHLH, PRKCZ, IL17RA, MTOR, ATP2A2, ST6GAL1, HOXD3, RAD21L1, CCN1, NFATC2, SHH, HDAC2, WNT5A, KLF6, BAG3, RNF34, HNRNPU, MAP3K1, ADGRE2, RNF138, LMO2, BATF, FGF12, RBL2, HSF1, TJP1, MED16, KDM5B, SP100, ROR1, SMAD7, ICMT, MACROH2A1, TCF3, NEUROG3, PRMT5, GNL1, TRAF3IP2, NBN, RPL39, ARF6, BNIP3L, PKD1, CCNI, VCAN, ASPM, ZDHHC2, CEBPB, FCGR2A, GRK5, AP2A2, JUNB, KMT5B, DCN, STK11, TEAD1, NUCLEOLIN, MCRS1, SPHK1, SKP2, HOXD10, GADD45A, QKI, NKX3-1, DAPK1, GAPVD1, LCK, DMTN, IDH1, FGFR1, LRP1, HIVEP2, CD82, RAB5B, PTGER2, CALCA, MAP2K7, TAX1BP3, RAP1GDS1, RIPK2, APH1A, IER3, IL1RN, NEK6, MAP2K4, AP4E1, POU5F1, ECSIT, POLR2M, GRN, IKBKB, LTBR, SERPINE2, CIP2A, TADA2B, MORF4L2, GPHA2, SCIN, MAFA, ZNF350, GLI1, MYL9, QPCT, RBM3, ANKS1A, FMR1, BIRC5, RPSA, BAG1, THBS1, FBXO25, TNFRSF1B, ADAM23, UHRF1, EIF2AK2, CLPP, MYF6, NRG1, F13B, SUCNR1, MSTN, CXCR1, PLAU, CXCL3, NAPA, GFI1, DSCAM, TSC1, GABARAPL2, CXCL12, HSPA5, SCD, TRAPPC1, BMP4, TGFB1I1, MALT1, TCL1A, IL1R1, MED1, RPRD1A, FOLR1, CRP, SP2, ITGAV, RBP7, ARHGEF17, NR4A1, ABLIM3, NEIL2, DNASE1L3, CD4, SFTPC, PRNP, IL2RG, XDH, FADD, NOS2, P2RY1, HIF1A, MMP14, CFB, PGF, ZEB2, KDM3B, LPXN, CD3E, TGFA, COP1, GNB1, CREB1, MKNK1, USP36, LYN, ZMIZ2, PRKAA1, P2RY13, ZBTB33, PCYT2, MYD88, LPIN1, MKKS, PROK2, TEK, ADIPOR1, AKAP8L, ABLIM1, LIN28B, TMEM106C, APOA1, POLDIP3, TIMP3, LDLR, MAPK1, CDK5R1, SPRING1, SDHB, CARD10, TRIM38, RNF187, DSC2, SPTAN1, CUL4B, GRK3, PHF20, XIAP, SLC39A9, DAG1, ZNF423, ARID2, MAP2K3, RAF1, NR3C1, PRR11, POU2F1, PTPN11, BCL3, S100A6, STAT2, POU2AF1, FILIP1, PUM1, PRKAA2, HMGB1, MYC, NR1H4, TNFSF15, FLT3, LARGE1, KDM6A, DRD1, CD70, VIPAS39, NSUN6, TIAM1, CAMK4, MAPK3, CSF2, LILRB1, CSHL1, EN1, ITM2C, HYAL1, FBXO32, ZYX, MCPH1, LCN2, HSP90AB1, THSD4, MAD2L2, RARS1, PTK2B, TMPO, DUSP4, CITED2, HDAC8, IL11, FGF7, SHC1, IRF5, IFNW1, CHIT1, FKBPL, ZAP70, IGSF11, DDB2, COLQ, FANK1, RTKN, FN1, ZMPSTE24, SLC40A1, DCLK1, SRRM1, SFRP2, TET3, CAMK2G, MAT2A, MTDH, IL6, ACACA, SIM1, OLR1, CLN5, BRD4, RBM4, HMMR, CAB39L, RXFP1, CDK1, FOXL2, ADAMTS16, SEMA3F, CDC42, LGALS3, PROC, KDM1A, RBBP8, INS, ANXA1, TNFSF10, CD46, ESR2, KPNA2, CYBB, NTRK3, NRXN1, RAI14, H2AX, MAPK11, CFI, NRAS, VEGFB, CDH4, STRA6, BARX2, CXCR4, MYOCD, CCL2, MYL2, ATF2, MARCHF4, DAB2IP, RACGAP1, CD40, NGF, MEST, SOX9, AGTR1, POMC, TOM1, EPCAM, BDNF, ETV6, SERPINE1, CD79A, AVP, TDG, KLF3, NOD2, FH, POU4F2, RASSF10, IFNA4, PKNOX2, A1BG, LRP6, NTRK2, INHA, SSPN, RPS6KB1, TRPM3, DOK3, FAS, FSHR, MLLT11, LCOR, BBS4, CFLAR, TSLP, VANGL2, DHX8, CTSG, PRKCE, GALNT4, CCR1, HOXC8, KDM4C, IL7, S100A14, ITK, TYROBP, PCIF1, MAPK13, CXCR2, ATIC, HNRNPA2B1, TNFRSF10A, CDHR1, CYB561A3, PTP4A1, SOX10, PIK3R5, SMARCC1, RANBP3L, APOC1, PTPN1, DDAH1, CRABP1, TFRC, SIX2, TPD52, F2, STUB1, DGAT2, CTBP1, MBIP, FGF1, GNRH2, NELFE, FCER1A, NLRX1, TLR2, IFNE, TXNRD1, PIWIL4, FAM117B, ASCL2, MAEL, NR5A2, LRRN1, MAPK10, TXN2, CSF2RA, ETV7, GATA6, MYBL2, LAPTM4B, PBX2, MEF2C, TWIST2, FANCD2, SERPINB3, CYP51A1, CD244, KL, CCDC22, DIO3, MAP3K14, FASLG, AKR1B1, SPP1, TERT, TSC22D3, SOX6, KDM4D, CASP3, OSCAR, ADRA1A, WBP2, CLEC11A, GPR174, IL10RA, MYT1, CNOT7, UBP1, HRG, PTPMT1, TLR4, TEX11, GAS6, RAB4A, GNRH1, CABLES1, KLC1, VHL, SSRP1, COMMD3-BMI1, TIMP2, GAB2, IL7R, MC5R, BCL2L1, TAL1, TFCP2, GSK3B, ZFP91, TNFRSF11A, FRS2, ITGA4, EFNB1, C1QA, KDM4A, CTSS, STMN2, PCBP2, TNXB, SCARB1, UPF2, BMP10, IRAK4, HAVCR2, CCL4, CREM, PTEN, MCAM, REST, ATXN3, MTF2, GGA3, SMARCA5, REL, CASP4, SMARCD3, NOSTRIN, RNF8, MBD2, EEF1A2, SRGN, RBX1, KCNJ10, SP110, SSTR2, CNTNAP1, SNAI2, PTPN3, FOXP3, FGF3, USP2, INTS11, AFDN, ZFYVE9, ATG5, ROR2, DNMT3B, STEAP3, LTA, GIP, FUS, ULBP1, MAPK8, ANLN, IL22, PDGFC, VWF, HNF1A, NFATC1, EDN3, RAC1, HRAS, AKAP12, ANTXR1, PRKAG3, SIRT6, TNFSF12, SENP7, IL3, GHRL, CCNA2, LGALS9, TCIRG1, PDZK1, TRIM37, CCR2, BIN1, ALS2, IL13, NCOR2, JAK1, TCF7L2, CMTM3, MBNL1, EBI3, NTRK1, PRAME, TP73, EIF6, IGF1, ATP8A2, PKN1, SCN1B, IGF2BP2, YY2, DIABLO, ICAM1, BLK, CHD8, MKNK2, ALDH1A2, MGAT3, DHCR24, ETS1, RAB27B, CDH1, FFAR3, PIWIL1, CEBPE, IRS1, RARA, GATA4, NLRP12, ADORA2A, MAGT1, CGAS, EHMT1, PAX5, HMGA1, ADAM17, PSEN2, HDAC10, KCTD1, MAP3K12, EFEMP2, SMAD2, ITGA9, DDX4, NPR1, MAFB, LRRC17, TNFRSF1A, FDFT1, DKK2, RAD51AP1, GGCT, GPS2, TET2, ADAM10, BCL2, BORCS8-MEF2B, TMBIM1, ARNT2, CBX5, CD59, SATB1, UBA1, NELFB, YTHDF2, SPDEF, KLK1, SORL1, TBX3, LRP1B, GKN1, RAD51, NSD3, CREBBP, HINT1, ELANE, JUN, IFNGR1, RCE1, IL2, EGF, RRM2, IGFBP7, PTTG1, MAPK9, ACVR2B, ESRP1, RLN2, MTCL1, CMTR1, IFI16, CBL, NLRP3, OCLN, GLI3, INSIG1, ACTG1, FGFR4, ARTN, GIT1, ADRB3, ANKRD1, PLCG1, RALA, RHOA, MIF, CCN3, MTLN, MTO1, MAPKAPK2, FLT3LG, PSME3, DTX1, L1CAM, KLF11, CST3, MCOLN1, DYNLT3, GAST, LIMS2, ELL2, ADRA1D, FOXC1, CACYBP, BTG1, ZBTB18, MTA3, IFT88, STAU1, SYNJ1, SAMHD1, ARHGAP4, EIF2AK4, CNOT12, ADAMTS7, TTYH3, BAX, UBE3D, CD86, BIRC3, RETNLB, UBE2V1, MSR1, EGR3, GSDMD, THY1, PIAS1, AKAP13, NRG4, SPRY1, SNX9, MET, NFE2L2, SRSF3, BCAR1, ZNF148, SESN2, BMPR1A, EFNA1, HDAC4, RUNX3, ABLIM2, BACH1, NMB, USP49, GRPR, RXRG, BRAF, WDR73, ROCK1, NQO2, CTF1, IMMT, JADE1, MYCT1, IGFBP3, NPVF, RTN1, STAT1, PDIA3, PSMD4, TEAD3, CDH2, SMAD1, APLN, LYL1, FGF2, GNA13, USP39, KIRREL1, TRIM26, HAS2, ESX1, PPP3CA, CHST11, CCL3, ASCC3, PIAS3, HSD11B1, HDAC1, ELOA, FZD9, LEPR, CHD7, PPARD, MMP1, MAP7, MFGE8, RPL13A, ADAMTSL2, KCTD10, CASR, NEDD4, HMGXB4, S100A3, TFDP1, AHI1, NOX4, SAMSN1, CAPNS1, SOCS2, MAP2K1, CASP8, AIRE, OLFM2, PDGFRA, F2RL3, BANF1, TUB, IFNL1, RORA, GABARAP, SENP1, DDR1, VTN, CDK2, UBE2K, HSPB6, CEACAM1, ARID1A, METTL3, USP8, EIF4G2, HEMK2, SIAH1, TAFAZZIN, PMP22, COL4A3, CD164, ORM1, RUNX2, FOXA1, PDGFD, FOXK2, PPM1B, APEX1, FAT1, NLRC5, ALOX5, TWF1, PRKN, TFAP2D, CDX2, EDN1, CD40LG, THRB, FGF19, LMNB1, FLT1, FHIT, VEGFC, SPRY4, PLA2R1, PPP1R3G, FOXA2, KIDINS220, BID, JAG1, ACVRL1, CALR, DNMT1, OSM, TCF7, ATG7, NFKBIA, PIK3CA, GUCY1B1, PTGER4, MAOA, ZBTB7C, GLI2, PIK3R6, HOXA11, ESRRA, ACKR3, ABCA2, E2F3, EEIG1, WNT7A, HNF1B, COPS5, ERBB4, FANCA, FZD8, LEP, NFYB, RAB7A, NODAL, KLF5, ELF4, USP22, ATF4, CPT1B, PRDM5, CCDC12, HSPG2, TACC3, GPX5, SLC38A10, IKZF1, CSNK2A1, EIF2B5, TRA, CST5, SOX3, RAPGEF4, PRTN3, SLC1A2, WNT1, POLR2A, HDAC3, ATF1, NFIC, HAVCR1, PDCD10, NR1D1, BMP6, GPLD1, IGF1R, FGF8, CUL9, IL1A, CADPS, IFT57, NCOR1, NR6A1, SELPLG, NPR2, PLAG1, ABI1, EZH2, CDH5, RHO, SFRP1, FGFR3, DOCK1, CLIC3, MBTD1, PIK3R1, HBP1, PTPN2, CTSB, GADD45G, TCF7L1, FZD5, PHIP, GTF3A, MYO6, PTGES, EIF4EBP3, IKBKG, SOX17, FEV, TCF4, EIF2AK3, KIF4A, IDO2, TREX1, MEOX2, MYZAP, S1PR2, SPIB, POMGNT1, SQSTM1, PDGFRB, F10, BCL2A1, PTGFR, DEF6, CDKL2, CLEC4M, TREM1, DAXX, HK2, SDCBP, EPHB1, SERPINA3, P2RX4, TLE1, SIM2, PRPF31, BTK, MAP3K7, VIP, FGF21, PPP1CA, HM13, HBB, KLF15, MERTK, ARMC10, IRAK1, ASAH1, ALB, TNPO3, GATA3, GNAI2, PDE1C, PPIA, F2R, SLAMF9, IKZF2, PLCG2, MECP2, MNT, P2RY4, RHOJ, CLDN7, LIMS1, DUSP1, CDKN1B, LAMA2, FOSL1, NFATC3, GNAQ, BTBD7, ZXDC, IL18, NCSTN, CDKN2A, FOXD3, SEMA7A, ARF3, MAPK12, IL11RA, ATP2B2, DLL1, RBM20, DDIT3, MARCHF9, SPRY2, CH25H, PRKCD, PARP1, ANK2, INSIG2, RALBP1, LY75, SKIL, DDT, FDPS, ACVR1C, NR5A1, TIMP1, UBAP1, NFKBIB, ALK, ZEB1, ITGA5, FGF14, PKM, PTH, ABCG1, GMNN, GSN, FGF18, VAV1, OSTM1, TMEM123, SMAD4, STK26, SERPINB2, NCAPG, PSMC1, MYH11, KCNIP3, APOH, H1-6, SLC41A1, ADCYAP1, CTLA4, OSBP, KDM3A, DNMT3A, TIFA, ESRRB, PAFAH1B1, ITGB8, SAA1, RAB27A, NDRG3, SBDS, OSMR, EIF4E, SRC, FAAH, STAT4, PLG, TRPV4, MIEF2, RB1, CTNNB1, RNF2, WWOX, SPARC, GSAP, KRT80, NAMPT, TOR1AIP1, CDX1, PPP2R5C, IPO9, ARID5B, TRPA1, ULK1, RBM47, PTPRH, CAMP, ZNF335, RGS19, CCN4, ERN1, SMARCA4, EZR, RASSF1, AATF, RPS20, NSD2, ATF6, RRP15, PAF1, TSHZ3, UBL5, LEF1, GABARAPL1, RBP1, ELAVL1, DKK1, CD44, DVL3, TLE3, SFTPA1, ADAR, ADAM32, MAL2, SOCS3, SIRT3, GNAS, TRIM9, DGCR8, EGFR, IGF2BP3, RAP1GAP, HTT, KMT2C, MAP3K8, GPHB5, BTG2, DYSF, ITIH5, FFAR1, RGS2, PDX1, CHRM1, S100A10, DPF2, GDF2, BHLHE40, CSF3, HGF, DDX24, SASH1, CAV1, ATN1, FHL2, UCN2, CHUK, NELFA, PRMT1, TMEM178A, HOXA9, CELA3B, KLF10, THRA, S100A9, C5AR1, IRF1, IRGM, ASCL1, TFAP2A, PRPF19, EPHX2, PDE6B, TBX2, ZFP36, TMEM184B, CNTF, TFAP4, CPEB1, IL2RB, TRAF2, FLCN, GGA1, AHR, LTB4R, STIM1, CTCF, SOX1, CDH11, PREX1, VAV2, USP15, DLX1, EOMES, UBE2E1, SMPD1, FCER2, MAP2K2, GATA2, ECE2, ITGB1, CSF1, ABCB4, NKX2-5, ARCN1, PIM2, SYK, ESR1, RHOC, GNA12, NCOA3, POLDIP2, APP, KLF4, ZNF106, SLC17A6, KMT2A, SULF2, SNCA, SNRNP70, MED30, SMC1B, TBX5, CEBPD, LPCAT3, CRTC1, TNF, MEF2A, SOX7, TAF1C, ELK4, FOXO4, CD9, HMGCR, STX18, FOSB, LPL, IL19, RIGI, EFNA4, LMNA, IGFBP2, BSG, IL6R, EPHA2, STK40, TNFRSF9, IL32, SOX4, SLC2A1, PDS5B, ABCA1, DRD2, LATS2, PURA, ARHGEF25, ELK1, TEAD4, TFEB, RAG1, RUNX1T1, ADCY5, VCP, MESP1, ITGB2, SREBF1, BPIFB1, MEMO1, PIEZO1, BRCA1, RAB11FIP3, PARP14, SRF, BCL6, FOXO3, EPO, MAP4K4, SLC5A8, EGR2, PPP2CA, NR1H2, PRKCB, YBX1, VDR, CACNA1C, APLNR, CD8A, NONO, SOX2, IL1B, FXN, PROX1, NME1, MAP2K6, FKBP10, PRDX1, PPIF, LY96, PDK1, GCLC, LRPAP1, ARB2A, IL33, KIFAP3, KISS1, GSE1, S100B, SLC39A14, APLP2, PTPRD, DLGAP1, PTMA, USP18, LY9, RGN, IRF8, SMC1A, ZBTB10, ZC3H11A, NREP, ABL1, S100A4, NEU3, SLC15A4, IL9, PTPRR, ISL1, SERPINB7, TCF12, PPARGC1A, TBX21, F3, PDLIM2, KDR, PROCR, ELN, HADH, CBFB, TLR7, TGFB3, CDKN2B, ID1, GJA1, MFSD2A, SMURF1, ZNF281, NKX3-2, DLL4, EP300, ADAMTS12, CLU, IL21, SOS1, APBA2, KLF2, TRA2B, TICAM1, VEGFA, NPC1, HNF4A, SFN, RARG, TPPP2, PRODH, DSCAML1, CYBA, AXL, GPX1, JUND, IFNG, DIS3L2, CD69, CLEC2D, SHCBP1, CFHR3, UCHL1, ARHGAP31, PDGFB, TAOK2, GLIS1, NCF2, FAIM2, AGT, HPSE, TGFBR1, ELL, PTGS1, SNW1, YWHAQ, CNR2, PTP4A3, SLC25A4, SDC4, RXRB, RNASE2, CXCL8, MAT1A, TNFSF14, FERMT2, SGO1, TLR3, CLEC12A, CCNH, PSMA1, IRF3, SPHK2, CDK19, NOTCH3, COL5A1, IPMK, RELA, IL4, TRAF6, CHADL, CRB2, BMX, NRP1, TNFSF11, ZNF140, FOXR2, FABP3, BCL11B, SUZ12, KCNJ2, FICD, ETV5, E2F5, STK17A, FLNA, DPP4, EPHA4, PSEN1, WNT3A, RNASEH2B, ANXA2, NANOG, NFAT5, STK4, IL17A, RFX8, HOXA10, HNF4G, IRF2BP2, RCN3, OGA, LIPE, TNFRSF8, PRKDC, NR0B1, SMAD3, CTSK, MGAT1, DDX5, CCL18, SMO, TXNDC5, CD5, PRL, KMT2D, TGFB1, PJA1, HAS1, EHD1, HOXA3, APOE, HSP90B1, CHRM2, KRIT1, TSG101, APC, CD209, CAVIN1, KLRC2, SCML2, KLF1, RBPJ, HIPK3, SMARCAL1, AMBRA1, SPI1, PTAFR, IL27RA, GAL

Column: ANDR-14-210-s011.xlsx-Sheet2-DEGS_Seminoma_area_1_vs_area_2_comparison
Genes (1370): CHI3L1, POMP, TLR8, ATP6AP2, RAP2C, SLFN11, ABCA1, VPS13C, DPPA5, KLF13, SLC31A2, ARHGAP30, FN3K, NAIP, ANTXR1, PKDCC, MYO1G, SYNPO, TAFA5, ZNF385A, FARP1, LY75, CCL19, EPSTI1, CACNA2D2, GRB2, DPPA4, ARPC5L, MED15, H3C2, CYP2R1, NDUFS5, ASAH1, GCLC, GNB3, TUBGCP2, GTF2IRD2B, LY86, SSU72, CASP4, GBP2, CCNB1, HLA-C, PLCG2, SOBP, CALHM6, BCL3, COL7A1, PROCR, C7, EPCAM, PPP3CB, TLR4, AOAH, PYHIN1, MAP7, EFNB2, MUC1, ADAMTSL4, RBM26, CNN3, GNG10, HLA-DRA, CD52, STK24, ZNF697, PTPRCAP, TNFRSF14, SCARB1, SLC25A29, TBX3, TBXT, KRTAP19-2, HEG1, VWF, ICAM1, PDE1B, FAM90A1, ALDH3B1, H2AC25, USP19, LUM, UTRN, ITGB7, SPANXA1, GBF1, PXDN, TMEM45A, PLEKHO1, PLA2G4F, GNS, KLRB1, DNAJC15, TES, H2BC14, CNFN, TNIK, ARRDC3, AGAP1, RAI2, SLFN5, PLAAT4, FGF2, ZNF594, PTGDS, SP140, GPSM3, ZNF497, ARHGEF5, SYCP3, PAN3, NDRG2, TUBGCP3, TMEM37, BNIP3L, EXOSC4, KIF1C, CTSS, UBE2E3, GRK3, LGALS3, SIRPA, ISG20, TSC22D3, ADM, FURIN, HLA-DRB1, BLNK, SP100, TAPBP, BACE2, DECR2, CPEB4, SPOCK2, HSPA1A, CALR, FGFRL1, TCIRG1, DAPP1, FAM156A, C12orf57, SERPINA1, FN1, DHRS3, JCHAIN, NRBP2, TM9SF2, NPL, ASNS, HLA-DQB1, FOSL2, FKBP1A, LCLAT1, TRIM56, H2BC21, KLK14, NXPE3, ARHGAP35, BTBD2, H4C4, ZNF135, GNB4, CXCL16, NANOS3, NHERF2, ARL4C, H2BC11, MAGEB2, IPO5, FCGR2C, ATF4, TXNIP, SEZ6L2, ARHGEF6, TNFRSF1B, TRAF3, ACTR3, EPHX2, ARHGEF7, ALG8, C4B, NEURL1B, ITK, ACTA2, LAX1, FCGR1A, COL6A3, CCL5, CMKLR1, PROSER1, ZBTB12, COL23A1, ZNF75D, SMS, CTPS2, CIMAP1B, FHL1, CYBB, EFHD1, SLC25A28, H2BC5, ZBTB38, ASB2, LYZ, CD8A, RILPL1, ACE, PSTPIP1, SSR1, CD4, TMBIM4, CD53, CALCOCO2, TCL1B, RIPOR2, IQGAP2, FGL2, BGN, THEMIS2, ID1, PRSS12, APOL4, HLA-DPB1, CTSB, TSPAN6, MTCP1, ATF5, ZBTB7C, HEY1, PCP4, APOBEC3C, C5orf58, ERAP2, BIN2, ETS1, MFSD1, B3GNT4, BATF, ZFAND5, APOL6, TBXAS1, SCARA3, GNAI2, ELMO1, LBH, RASSF2, ABCA6, ANXA11, RASGRP1, DNMT3L, FBN3, MLN, TRO, MTA1, SYNPO2, CPAP, SNTA1, GZMA, FLNB, WNT2B, SLAMF6, DEFB124, H2AC16, FOXE3, MAGEA12, ADA, TNS3, TYMP, MID1, WTIP, CST3, BST2, PILRA, POU2F2, EHBP1L1, SHISA3, DOCK2, DNAJC3, HSPH1, AP2M1, IGFBP4, PGRMC1, WWC2, ZNF512, PALM2AKAP2, PLCB2, MGP, CPM, H2BC8, B2M, LIMD2, HCST, SMO, SLC2A3, MZB1, ANXA6, CPXM1, ABCC4, OBSL1, UCP2, MYCBP2, ITGB2, CSAG3, LGALS9C, UBD, RBM38, TSHZ1, CDC20, INPP5D, VASH1, FMNL1, SLCO2B1, DENND2D, PSPC1, IGFBP7, HDGFL1, MGST1, SPATA22, ABCA3, ATOX1, MCAM, H1-4, SERPINB6, STAT5A, IKZF3, H1-3, LHX1, ADAMDEC1, SHOX2, ZNF579, PTPRC, C1QB, UTP3, STK10, PARP12, IRF8, CDH4, CD84, IRF2, APP, PATJ, CA9, IL7R, PELP1, MEX3A, ITGAL, HMOX1, TOB1, MARCHF8, MKI67, MNX1, ROMO1, JAML, H4C6, FCER1G, CD72, SEPTIN9, H2AC12, PGGHG, TXNDC5, SLC25A19, GIMAP4, CENPVL3, PPTC7, SAMSN1, SELENOP, MRC1, NR2F2, MTIF3, LHFPL6, MAFA, C1R, PUF60, FADS2, ACTN3, UQCRC1, ANKRD44, RPL13A, CD3D, BTN3A2, SLC43A2, HSPA5, COL27A1, CBLB, CSF1, COL4A2, ADD3, SRSF5, TPST2, MICAL1, SECTM1, NINJ1, LRRK1, GRN, ARG2, PLXNB1, FCGRT, FLT4, RBM3, TANGO2, PDPN, CEMIP2, LRRC32, TMSB10, IRF1, SMAP2, FBF1, P3H3, TIAL1, FRY, MAF, GFI1, MAPKAPK2, IL10RA, PLPPR3, FBXL3, PTK2B, PFKP, CPVL, H3C12, EMILIN2, RNASE1, SLC38A2, SSR4, LILRB3, NUPR1, DENND3, TUBB2B, KRTAP10-10, RCBTB2, AKNA, LY9, UBAC2, GGT5, ADCY7, CAST, SCTR, PLXND1, HLA-G, PSMB9, GSTO1, PMAIP1, ZNF532, H2BC10, CRB3, BTG1, AIF1, TIMP1, JAK3, FGD3, MAN1C1, ARHGAP15, LLGL2, SLC8A1, TMEM140, H2BC1, CLN5, TMEM185A, HLA-B, GPR3, ITM2B, IGLL5, CD27, HLA-DQA1, ENTPD1, RIMKLA, H2AC8, TYRO3, LCP1, ZNF395, ACP5, CD44, RARRES1, ATF6B, LDB2, PEMT, DAZAP2, H3C11, DDX41, PLA2G2D, MVP, SPIRE2, FCRL5, DPYSL2, CSF1R, OR5L1, RALGAPA2, H3C7, PRSS23, APOE, PTCH2, MED12, SOX9, SLC38A5, HLA-DMB, PIK3AP1, NOTCH1, TRIM8, DUSP6, PKD1L1, AKAP11, CASKIN1, S100A4, KHDC3L, DNASE2, C1orf162, H3C8, SLC22A7, CBX2, P2RY8, H2BC13, ASPH, UBE2J1, WDFY2, C1QTNF6, VAV1, POU2AF1, MAPRE3, PJA1, DAB2, STAB1, IQSEC3, CCND3, TGFBR2, EVI2B, DOCK9, ACTR1A, CEP170B, H2AC1, ACSL1, CARD8, TCL1A, BEX2, PSMB8, SORT1, SELL, MAP3K8, AUTS2, SUCLA2, GLIPR1, PRAME, SVIP, DUSP2, SSR3, SLC7A3, USP27X, RGS1, HSD11B1, ZFP36L1, MFAP2, DNAJC1, ADA2, TRAF3IP3, TMSB15A, LYN, SH3TC1, ERRFI1, TINAGL1, CSRP2, TSPAN14, H2AC17, PPA1, CLIP4, C1QTNF9B, JDP2, ZNF816, RAB20, SPART, PROM1, SIGLEC1, MIB2, ITGA4, SLC16A2, TMEM150C, PSD4, DEFB134, FTH1, MGLL, HSH2D, SEPTIN1, KIT, GBP1, DUSP18, EDAR, FAM177A1, LST1, CXCR6, TAS2R7, DEF6, CCL2, GPC3, ATP9B, IQSEC2, GLTP, IRF9, VCAM1, TNKS, CPQ, LAMP1, ISG15, CLIC2, RNF144B, DPP6, GBP5, SLC16A1, MYO1C, H4C3, SLC9A9, BCAM, MYOF, TXNDC17, CXCL10, CTSL, KCNK12, SCAMP2, NCEH1, FCGR3A, ZMAT1, HCLS1, PPIF, LCP2, ATAD3C, GGT1, MORC4, DERL3, TFEC, ANKRD11, MBNL3, TMC8, THNSL2, PLXNA2, IFI27, PAXBP1, MINDY3, MAN2A1, TGM2, CSK, REEP6, MT1H, TLN1, SLC35F2, CD68, COL3A1, COMMD6, HDAC2, CCDC85B, CORO1A, HMGB1, IL2RB, NOL12, S100A6, AAMDC, HCAR1, CCDC69, INPP4B, NKG7, CD7, GLI2, CD59, ST6GALNAC6, HK2, C8orf34, TRIM5, SREBF2, TJP1, CDH3, ESX1, MAN1A1, DOCK11, PRKCH, PSMB10, RIPOR1, LSP1, TCN2, CHST15, P2RY13, BNIP3, RBL2, C1QC, MAPRE2, SGPL1, LAPTM5, IL18BP, OVOL2, FYN, MS4A4A, BARX1, LTB, PLAAT3, APOL3, EMB, CTAG1B, UBE2G2, COL1A1, SDC1, SLC29A3, DDX3Y, SLC17A9, RNF152, RASA3, STK26, ADGRG2, CARS2, COL14A1, FZD3, IL17RA, APOL1, GLCCI1, SELPLG, XAF1, VSIR, CD79A, EBF2, GHITM, AARS1, BIRC3, IRF4, IL15RA, TBC1D4, SPEG, MBOAT2, PFKFB4, NCKAP1L, HLA-F, USP11, CTSA, STAT6, FAM9C, ID2, APOL2, MPV17L, PI4KA, STX7, CTSZ, TYROBP, LPCAT4, XBP1, H2AC14, SPARCL1, KLRK1, ABLIM1, CELSR2, CIB1, SRGN, TNFSF10, BRDT, SLAMF8, CYTIP, DCN, HAVCR2, FCRL1, CXCL13, TMEM176A, SFMBT2, PECAM1, ANXA1, IRS4, CYBC1, HOMER1, PARVB, PARP8, H2BC17, RHOH, CARD16, IGFBP2, PFKFB3, SOX12, STARD8, CD37, LGALS1, CEBPZ, MAP7D3, SPI1, CD33, WARS1, ZMAT3, TGFBI, GTF3A, SOD2, SP110, NPBWR1, SKP2, AP2B1, TENT5C, TARP, HPRT1, SPCS3, SHKBP1, UFM1, MTRF1, AMER1, TMTC1, PCSK1N, TRIM22, KDM3A, HLA-DOA, EPB41L3, NPAS1, CATSPERZ, PKN3, ZC3H13, SFRP2, UBA7, EGFR, IL2RG, MAPK12, CRISPLD2, DDX5, COTL1, ADGRE2, ARPC1B, SYTL1, GPHA2, PARVG, CD163, SH3BGRL, GDF3, SERPING1, NLRP1, TMEM268, REPS2, PCGF5, TOP2A, MTCL2, MMP12, ST6GALNAC4, PLEKHO2, MFNG, H2BC6, PIP4K2A, NFATC2, LONRF3, VSTM2B, SYNGR2, LAP3, TMEM132A, PLD4, NECTIN1, SQSTM1, PPP2R3B, MGAT1, PEA15, GIMAP2, BEX3, ARHGAP25, SLC40A1, SCAMP5, GIP, ZNF534, HLA-DMA, SCNN1D, CHIT1, VOPP1, MMP24, LPXN, OSTF1, SCO2, RUNX1, CNDP2, PTPRJ, RPS4Y1, SALL3, SEC11C, NXN, SYT6, SLC2A1, MTMR6, DPP7, BTG2, CD2, CEP250, TMEM176B, FYB1, DMXL2, ATP2C1, CIITA, CADM1, LGMN, TNS1, SNX31, GOLIM4, PLA2G7, RASAL3, RFTN1, RNF6, CCDC85C, SLC2A6, PRR5, N4BP2L2, COXFA4L2, SHTN1, FGD2, TRIM71, SIGLEC10, TOM1L1, HMGN4, ADAM8, NHERF1, WDR90, PIGB, VSIG4, TPTE2, YARS1, GATA4, TLE6, CXCL9, TGFBR3L, GNAI1, CD151, H2AC13, H2BC26, MDK, CBX7, TUBA4A, COLGALT1, P3H4, CAMP, ELL2, PTK7, IDH1, PARP10, APBB1IP, SLA, GSTK1, IFI35, RIN2, RNASEH2B, CASP1, FXYD5, GALNT14, STAT1, H2AC6, RCBTB1, TPI1, NAXD, CD300A, CBR3, KATNAL2, ACTG2, CDC16, LGALS3BP, GGTA1, CHKB, SMIM10L2A, B4GALT1, NCOA4, GM2A, LENG8, ACKR1, C1S, CACNA2D3, POLR1D, CENPV, PRSS21, BFSP1, H1-5, H3C6, CDCA7L, PRF1, FZD5, PARP9, CD14, MMP9, PPP1R9B, TPTE, ALDOA, TRNP1, CXADR, PLAGL1, H4C2, ELF1, HTATSF1, C19orf84, OR5K4, TMED6, LAG3, ARL6IP5, STAMBPL1, MYO10, GZMK, PDE4D, SLAMF7, SASH3, BCL2, NHS, ATP6V0E1, LITAF, DBNDD1, SCIMP, FERMT3, EFHD2, RGMB, FGFR3, IGFBP5, ISCU, GIMAP8, SDC3, CD82, PGK1, NCOR2, RTL8C, H4C12, ITGAX, GPI, ADGRL2, ALPL, NFKB1, SLC1A3, SHROOM3, MAGEH1, CCDC144A, IL4I1, ANGPTL4, S100A1, BICD1, LGALS2, PLEK, FOLR2, CTSH, H3-3A, CDKN1A, PTPRE, MPEG1, TAGAP, CLEC2B, AIM2, RTL8A, KDM4B, FOLR3, FAM162A, RAMP1, P4HA2, SELENOM, DIS3, SOCS4, TPP2, FBXO17, PPFIA4, CSAG1, BTN3A3, PDGFRB, RPL21, H2AC7, ENG, RAC2, DOCK10, MXD4, ABTB1, XAGE1A, ZDHHC20, RPS21, H3C4, LILRB4, BHLHE40, IGF2BP1, SH2D3C, HERPUD1, ZBTB20, KIF2C, SMARCA1, CRIP2, FTHL17, ARGLU1, UBE2L6, NRP1, TP53INP1, CYRIA, RBM17, GDF11, PRMT2, MELTF, CTSC, MS4A1, PAG1, MYADM, PNMA5, ADGRE5, CD74, RASSF4, UPF3A, WIPF1, H2BC7, STK17B, ERAP1, HLA-A, SEL1L, EPAS1, H2BC4, FOXO1, VAMP2, SLC37A2, PLXNC1, SNAPC1, GBP4, DTX3L, TNFAIP2, RASSF5, S100A9, PSME2, ALDH1A1, BEX1, TNFAIP3, ZNHIT3, HOXA10, NT5C2, ENPP1, DCXR, TBC1D2B, TRIM14, DARS1, GPC4, SYCE1, FCMR, PPP1R14A, CCL14, MAGEC2, ATP11C, ICAM3, SACK1H, NR1H3, MRPL51, TAGLN2, FNDC10, NEK9, NALF2, CXCL11, CDKN1B, FXYD2, CAV1, HLA-DPA1, AGPAT5, ZNF787, CREG1, CFH, SLC43A3, QPRT, HLA-DQA2, IL32, MBNL1, SEMA4D, LIN28A, GPRIN3, TIGIT, H2AC20, NUP58, TSGA10IP, CADPS2, BEND5, SLC7A8, PDIA5, C1QA, CST7, BAGE5, SALL1, NAB1, DUSP1, MTCL1, TBC1D10C, APOC1, FAM20C, IVNS1ABP, A2M, H4C8, SIPA1, NEURL1, DENND1C, CLIC1, CD180, PRXL2A, P2RX7, C1orf115, GPR176, CD47, LMO2, GLUL, SPIC, LAMA4, PFAS, ATP2A3, NCF1, RAMP2, H1-0, SHROOM4, CD6, BTN3A1, YWHAH, PRDX6, CACNG4, ADAM15, PARP4, PKM, MED4, CCDC88C, HTRA1, LILRB2, MSRA, FCRL2, ATP11B, LIPA, CTSD, MPP1, NEO1, MYO1F, ALDOC, LRRC4B, SLC7A7, C1QTNF4, CCN2, CIART, H2BC12L, UBE2O, CD40, FBP1, SHB, MAGED2, KLHL6, STING1, GPM6B, UBE2D1, FBXL13, CLEC4D, TNC, SUSD6, LAMB1, GPRASP2, CFLAR, RBBP7, ZNF516, VASP, SLC15A3, H2BC18, IDUA, PIK3IP1, RNF122, KIAA0040, TLR1, ZNF232, EAF2, IL17RD, HMGB3, SQOR, ZCCHC3, ETV4, B4GALNT4, RLIM, ABCC5, PRKCD, MS4A7, RNASE6, CTLA4, MOB3A, TNFRSF4, JUNB, KLF2, COG3, SKAP2, APOBEC3G, ODC1, ZFP36, SPON2, FZD7, ALPG, IL2RA, CARD6, IFI30, KDM5D, SCG5, SIGLEC14, EPHA10, TRIM38, ANAPC4, TBC1D9, MSRB2, MMP14, OLFML2B, FGF13, ADGRL4, DTD1, TGFB1, LRRC25, ARHGDIB, LNPEP, LRCH1, ZNF513, MARCKS, GIMAP7, PTPN6, SLC16A3, ARHGAP21, PGM1, ENO1, PLOD1, MAGED4, FLI1, ZCCHC14, NPTX2, BMP4, IGSF6, GADD45G, DEPP1, PLCH2, ZEB2, DOCK8, CCDC154, SH3BGRL3, SLC2A14, MBNL2, ACSS1, RGL1, PCDH7, DRAM1, LRRC41, LILRA5, TAP2, KLHL23, ERVW-1, ZNF800, TRMT9B, CD3E, EVL, VWA1, FHL2, CD93, CLEC2L, OCIAD2, SEL1L3, SLC27A4, RNF213, PTDSS1, KCNC1, SUSD2, SCX, CITED1, SYK, FUCA1, H2BC15, CHST2, GPR34, ZNF703, PRKCB, CYBA, COMT, CPNE5, TUBB4A, SLC1A4, KDM4C, HLA-E, BACE1, GTF2F2, GMFG, MTA2, EXOSC8, COL4A1, LDHA, MAGEA2, H3C10, GCNA, CCL4L2, TAP1, WAS, POLR3GL, SASH1, MAGEA3, H4C5, FAM184A, WDR72, PSME1, VAMP5, FCRL3, NME4
